Paper: PMC10739845
Source: Rummagene, which extracts columns of genes from supplementary tables. Genes are given as human symbols even where the study used another organism, and not in the table's order.

Column: 41467_2023_44355_MOESM6_ESM.xlsx-fig_3a-gene
Caption: Source Data
Genes (6): BMI1, CGGBP1, DAXX, NFX1, SMARCAL1, TPP1

Column: 41467_2023_44355_MOESM6_ESM.xlsx-fig_3b-gene
Caption: Source Data
Genes (6): CGGBP1, NFX1, RTEL1, SMC5, SP1, TOP3A

Column: 41467_2023_44355_MOESM4_ESM.xlsx-Supplementary_Data_3-Unnamed_2
Caption: stage, we conducted population-scale southern blots of TRFs22, an accurate characterization of telomeres, on **1**  Supplementary Data 1-13
Genes (15): AK7, C1orf167, CDK12, DPF3, EPC1, MBP, SFI1, SPMIP7, SPRED2, SWT1, TATDN3, TDRD9, TSC22D1, VENTX, ZFP57

Column: 41467_2023_44355_MOESM4_ESM.xlsx-Supplementary_Data_4-Unnamed_2
Caption: stage, we conducted population-scale southern blots of TRFs22, an accurate characterization of telomeres, on **1**  Supplementary Data 1-13
Genes (156): ACYP2, ADCY7, AK7, AP4B1, APOC1, ATAD5, ATM, ATP8B4, ATXN2, BANP, BBS7, C11orf65, C1orf167, C8orf89, CDA, CFAP184, CFAP58, CHD1L, CLIP1, CNNM2, COL17A1, CTCF, DCAF12, DCAF4, DDX10, DHX40, DIS3, DNAH2, DNAJB4, DPEP2, DPF3, DTX2, EIF3CL, ELOC, EPC1, EXPH5, FCSK, FHOD1, GAB3, GAB4, GFOD2, GMEB2, GPR160, GSTO1, H2BC15, HELZ2, HIPK1, HLA-DMB, HLA-DQA1, HLA-DRB5, HNF4A, HSPA4, IKZF1, KDM6B, KIAA1755, KITLG, KLHDC7B, LRRIQ4, MAX, MBP, MCM4, MECOM, METTL3, MGA, MON1A, MPHOSPH6, MPHOSPH9, MTOR, MYT1, NAF1, NCR3, NFE2, NOL11, NPAT, NPY1R, NT5C2, OCIAD1, PARN, PARP1, PDPR, PIK3CB, PISD, PML, POGLUT3, POGZ, POLL, POT1, PPP1CB, PPP4R3A, PRKCI, PTPRT, RBL1, RFWD3, RPA1, RPAP2, RPN1, RPN2, RTEL1, SAMHD1, SEC62, SENP7, SH3GL1, SHQ1, SIRT3, SLC16A4, SLC25A28, SLC27A2, SLC2A9, SLC7A10, SLK, SLX4, SMARCC1, SMC1B, SMC4, SMC6, SPI1, SPOCD1, SPRED2, SRC, STAG3, STAU2, STMN3, STN1, SWT1, SYNGR2, TASOR2, TATDN3, TCL1A, TDRD9, TENT2, TENT4B, TERF1, TERF2, TERT, TEX9, THAP7, THRB, TINF2, TK1, TMEM68, TNPO3, TNXB, TOPBP1, TOX2, TSC22D1, TYMS, UBE2D2, UNC80, USP7, UTF1, VIRMA, XPO7, ZBTB1, ZBTB46, ZNF462, ZNF596

Column: 41467_2023_44355_MOESM4_ESM.xlsx-Supplementary_Data_5-Unnamed_2
Caption: stage, we conducted population-scale southern blots of TRFs22, an accurate characterization of telomeres, on **1**  Supplementary Data 1-13
Genes (135): ACD, ACYP2, ADAP2, APOE, ASB13, ATIC, ATM, ATP8B4, BANP, BCL2L15, BEST4, BRCA1, CDA, CEBPA, CFAP184, CHD1L, CIMAP1A, CLEC18C, CTC1, CXXC5, DCAF12, DCAF4, DIS3, DMRT1, EIF3CL, EXOSC10, EXOSC6, EXOSC9, FLI1, GAB3, GAB4, GATA2, HLA-DMB, HSPA1A, HSPA4, IKZF1, KBTBD6, KBTBD7, KITLG, LONP2, MAGI3, MAP2K2, MAX, MCM4, MGA, MPHOSPH6, MPHOSPH9, MST1R, MUC8, NAF1, NFYC, NKX2-3, NOC3L, NOL11, OCIAD1, P3H2, PABPC4, PARD6G, PARN, PARP1, PEG3, PIK3CB, PML, POLI, POLN, POT1, PPP1R36, PPP4R3A, PPRC1, PRDM14, PRDM7, PRRC2A, PSMB4, PSMC3, RAB2B, RFWD3, RPA1, RPA2, RPAP2, RTEL1, SAMHD1, SENP7, SETBP1, SH2B3, SHQ1, SLC16A4, SLC2A2, SLC2A9, SLX4, SMARCC1, SMC1B, SMC4, SMC6, SMUG1, SPOCD1, SRSF6, SRSF9, STAG3, STK31, STN1, TCL1A, TEN1, TENT4B, TEP1, TERF1, TERF2, TERT, TEX9, TGS1, THRB, TINF2, TK1, TNPO3, TRMT1, TRMT61B, TYMP, TYMS, UBE2D2, UNC80, UPK3B, USP7, VIPR2, VIRMA, VSIG4, WEE1, XPO7, ZC3HC1, ZCCHC8, ZFHX3, ZMYM4, ZNF208, ZNF236, ZNF257, ZNF462, ZSCAN5B

Column: 41467_2023_44355_MOESM4_ESM.xlsx-Supplementary_Data_7-Supplementary_Data_7_The_Pearson_correlations_between_tested_genes_and_RTL; 41467_2023_44355_MOESM4_ESM.xlsx-Supplementary_Data_8-Supplementary_Data_8_The_Pearson_correlations_between_tested_genes_and_STP
Caption: stage, we conducted population-scale southern blots of TRFs22, an accurate characterization of telomeres, on **1**  Supplementary Data 1-13
Genes (109): ACD, ADA, AKT1, ASF1A, ATF7IP, ATRX, AURKA, AURKB, BCL2L1, BLM, BMI1, BRCA1, CBX7, CCNG2, CDK2, CDK4, CDKN1B, CDKN2B, CGGBP1, CHEK1, CHEK2, CSNK2A1, CTC1, CTNNB1, DAXX, DKC1, E2F1, EGF, EGFR, ETS2, FANCD2, FAS, GSTM1, HMBOX1, HSP90AA1, HSP90AB1, IDH1, IFNG, IRF1, KLF4, MAD1L1, MAP3K4, MAPK1, MAPK14, MAPK15, MAPK3, MAPK8, MCRS1, MEN1, MKI67, MRE11, MTOR, MYC, NAT10, NBN, NEK7, NFX1, NMT2, NOP10, NR2F2, NSMCE2, NSMCE3, NSMCE4A, NVL, PARM1, PARP1, PCNA, PIF1, PINX1, PKIB, PNKP, POLD3, POT1, PPARG, PRKCA, PRKCQ, PTGES3, RAD50, RAD51AP1, RAD52, RB1, RELA, RPA1, RPA2, RTEL1, SCYL1, SMARCAL1, SMC5, SMC6, SP1, SP100, SP3, SRC, TCEAL7, TEN1, TEP1, TERF1, TERF2, TERF2IP, TERT, TINF2, TNKS, TOP3A, TP53, TPP1, WRAP53, XRCC5, YLPM1, ZNF827

Column: 41467_2023_44355_MOESM4_ESM.xlsx-Supplementary_Data_9-Supplementary_Table_9_Colocalization_results_with_different_level_of_evidence
Caption: stage, we conducted population-scale southern blots of TRFs22, an accurate characterization of telomeres, on **1**  Supplementary Data 1-13
Genes (53): ATE1, ATOX1, ATRAID, BFAR, CBY1, CCNA2, CDA, CDC25B, CEP192, CHD1L, CLIC1, EXOSC9, FAM120AOS, FCHO1, FRYL, GABRB1, GEN1, GRPEL1, GTF2H2, HDDC2, HSPA4, IRF5, JAK3, JMJD7, KIAA0319L, MFSD6, MMP24OS, MMUT, MPIG6B, NCOA2, NPIPB7, NRBP1, PABPC4, PDF, PEX6, POLI, PREB, REPIN1, RFWD3, RRM1, RSL1D1, SAMHD1, SYNGR2, TASOR2, TATDN3, TCEA3, TEN1, TF, TSPYL5, VIRMA, WRN, YWHAZ, ZNF500

Column: 41467_2023_44355_MOESM4_ESM.xlsx-Supplementary_Data_10-Supplementary_Table_10_TWAS_results_for_genes_with_FDR_0_1
Caption: stage, we conducted population-scale southern blots of TRFs22, an accurate characterization of telomeres, on **1**  Supplementary Data 1-13
Genes (64): ACOT2, ANKDD1B, BICDL2, BLTP3A, C18orf54, C1orf21, C2CD3, CBLN3, CENPP, CEP192, CGN, CHKB, CHURC1, COX7B2, CPT1B, CUX2, DRC9, ENOSF1, EXOSC6, FLVCR1, GATC, GNAI2, GTF2H2, HDDC2, HEATR3, HLA-C, HPSE2, HTR1D, IPPK, JMJD7, KEL, KHK, KIAA0319L, METTL18, MMP24OS, MMUT, MPIG6B, PAAF1, PEX6, PGAP3, PIP, POLI, PPDPF, PPME1, RASSF1, RFWD3, RPA1, SENP7, SIRAL2, SSC4D, STBD1, STN1, SYNGR2, TEN1, TK2, TRMT61B, UPF3A, UPK3B, VARS2, WDR6, YEATS4, ZNF205, ZNF263, ZNF492

Column: 41467_2023_44355_MOESM4_ESM.xlsx-Supplementary_Data_11-Supplementary_Table_11_SMR_results_for_genes_with_FDR_0_1
Caption: stage, we conducted population-scale southern blots of TRFs22, an accurate characterization of telomeres, on **1**  Supplementary Data 1-13
Genes (48): ABHD16A, BLTP3A, BTN3A2, C18orf54, CYP2C18, ESRP1, EXOSC6, GDI2, GEN1, HEATR3, HLA-DRB1, HLA-DRB5, JMJD7, LY6G5C, LY6G6C, MMP24OS, MMUT, MPIG6B, NPAT, OCIAD1, PEX6, POGLUT3, POLI, POU5F1, PPP1R11, RBM6, RFWD3, RILPL2, RPA1, SENP7, SLC16A4, SLC25A35, SMYD4, STN1, TASOR2, TBC1D12, TEN1, TK2, TRMT61B, TUFM, VARS2, WDR6, ZFP57, ZKSCAN4, ZKSCAN8, ZSCAN23, ZSCAN31, ZSCAN9

Column: 41467_2023_44355_MOESM4_ESM.xlsx-Supplementary_Data_12-Supplementary_Table_12_The_prioritized_causal_genes_related_to_TL
Caption: stage, we conducted population-scale southern blots of TRFs22, an accurate characterization of telomeres, on **1**  Supplementary Data 1-13
Genes (23): ATE1, CDC25B, CEP192, FAM120AOS, GABRB1, GEN1, GTF2H2, HDDC2, KIAA0319L, MMP24OS, MMUT, NRBP1, PEX6, POLI, RFWD3, RRM1, RSL1D1, SYNGR2, TASOR2, TEN1, TSPYL5, VIRMA, YWHAZ
